Paper: PMC6110923
Source: Rummagene, which extracts columns of genes from supplementary tables. Genes are given as human symbols even where the study used another organism, and not in the table's order.

Column: Data_Sheet_1.docx-0-Primer
Caption: a housekeeping gene. The PCR primers used in this study were listed in Table **S1**  Click here for additional data file
Genes (5): GAPDH, TRAP, TNFRSF11B, BGLAP, TNFSF11
